Gene lists read by software from the paper's tables and supplementary files (Rummagene). Names were converted to human gene symbols, whatever the organism studied; row order is not kept.

Genes (56): CCR8, IL21, KIR2DS4, CD1C, HAVCR2, CTLA4, CSF1R, IL10, GZMB, STAT3, CD3D, CD3E, STAT6, CD2, CD19, CCL2, STAT4, KIR3DL1, ITGAM, KIR2DL3, LAG3, NRP1, BCL6, PDCD1, ITGAX, MS4A4A, STAT5B, STAT5A, KIR3DL2, PTGS2, STAT1, TGFB1, NOS2, GATA3, KIR2DL4, CD163, CEACAM8, IRF5, HLA-DPB1, CD79A, IL13, HLA-DPA1, TBX21, VSIG4, HLA-DQB1, FOXP3, CD8B, HLA-DRA, IL17A, CD86, CCR7, KIR3DL3, KIR2DL1, CD68, IFNG, CD8A
Column: fonc-12-890193.nxml--Unnamed_1
Caption: relationship between AQP5 expression and the gene markers of tumor-infiltrating immune cells in PAAD (**Table 3**)  The correlation analysis between AQP5 expression and immune cell-associated gene markers in PAADCD19CD79ACD8ACD8BITGAXNRP1CD1CHLA-DPA1HLA-DRAHLA-DQB1HLA-DPB1PTGS2IRF5NOS2MS4A4AVSIG4CD163CSF1RCD86KIR2DS4KIR3DL3KIR3DL2KIR3DL1KIR2DL4KIR2DL3KIR2DL1CCR7ITGAMCEACAM8CD3DCD3ECD2CTLA4LAG3HAVCR2GZMBPDCD1CCL2IL10CD68BCL6IL21TBX21STAT4STAT1IFNGIL13GATA3STAT6STAT5ASTAT3IL17AFOXP3CCR8STAT5BTGFB1

Paper: PMC9128544
